Paper: PMC6740045
Source: Rummagene, which extracts columns of genes from supplementary tables. Genes are given as human symbols even where the study used another organism, and not in the table's order.

Column: ao9b00685.nxml--conf
Caption: having an oxygen atom shared as shown for cases C4 (Al1–O–Si1) and C7 (Al1–O–Al3). **Table 3**  HSE06-Calculated Iron Oxidation States, Magnetic Moment (mFe), and Magnetic State of Mt-Na+ in C2, C3, C4, C5, C6, C7, and C8 ConfigurationsaC2C3C4FeSi1C5FeSi2C6FeAl2C7FeAl3C8
Genes (6): C7, C2, C6, C5, C4A, C3
